Gene lists read by software from the paper's tables and supplementary files (Rummagene). Names were converted to human gene symbols, whatever the organism studied; row order is not kept.

Genes (27): PCSK9 NFE2L3 PRKN GPCPD1 LPL AFF1 APOH LPA PEMT APOB FNDC1 CHKA CLEC4M MSL2 PLA2G12A BAZ1B LDLR CETP PGS1 ALDH1A2 PPP1R3B PSMD3 NUDC CPS1 ABCA6 ADH7 TULP4
Column: lqae015_supplemental_file.pdf-0-Unnamed_2

Paper: PMC10849172
